Gene lists read by software from the paper's tables and supplementary files (Rummagene). Names were converted to human gene symbols, whatever the organism studied; row order is not kept.

Genes (125): USP46, LAS1L, PHF20, HSPA1A, WSB2, PCNA, RBBP7, DR1, ZBTB16, CUL1, SET, GADD45B, CHD6, PPP2CA, CIRSR, SFPQ, RBBP4, SATB1, CHD2, PCGF5, PHF1, RAD54B, MBD3, MSL1, MORF4L2, CDK17, NUCLEOLIN, SMYD4, BRD2, HMGN5, SMYD2, PRDM16, ASH2L, BABAM2, ACTR6, TET1, OGT, HDGFL2, TOP2B, EXOSC8, BRMS1, PRMT8, TP53, ANP32A, SS18L2, PRKAB2, ZGPAT, TET3, PRMT7, EZH1, EXOSC3, JARID2, ADNP, HSPA1B, UBE2H, TDG, DPF1, ZFP57, PCGF3, RNF8, SRSF3, CDK9, SF3B1, SLF1, RING1, YAF2, GADD45A, SMARCB1, ARID4A, HAT1, SIRT7, MGA, DNMT3A, YEATS4, HMGN3, HDAC9, PRMT6, CHD3, UIMC1, HMGN1, KDM1A, PHF10, SATB2, TLE4, BAZ1B, TAF9, DMAP1, PDP1, NPM1, PRKAG1, PADI2, APOBEC3B, CUL3, DNAJC2, ACTR3B, PRMT1, NAP1L2, MLLT6, MBIP, NEK6, EXOSC9, UBE2D1, EID2B, HJURP, ANP32E, BRD4, GADD45G, DDB1, TAF9B, GATAD1, HDAC11, EID1, UBE2D3, HDAC7, RUVBL1, NEK9, HMGN2, TFPT, CDK7, PPP4C, VPS72, KEAP1, HDAC8, KDM6B, CBX7
Column: 41467_2019_12054_MOESM7_ESM.xlsx-DE_epigenetic_factos-Unnamed_18
Caption: some prominent examples. For example, within the excitatory neurons, between 4 (in Exc-10) to **5**  Supplementary Data 5

Paper: PMC6744514
